Paper: PMC10529263
Gene lists read by software from the paper's tables and supplementary files (Rummagene). Names were converted to human gene symbols, whatever the organism studied; row order is not kept.

Column: cimb-45-00466.nxml--Gene_Symbol
Caption: families. Only miR-106 family was observed to have more than one member (hsa-miR-106a-5p, hsa-miR-106b-5p) (**Table 2**)  DEG–DEM interaction prediction. This table only shows one interaction of one DEM. The full table is shown in Table S3DHODHADH6STMN1ADRA1ACCNA2GLS2RASGEF1BCYP39A1ECHDC2CDH13SERPINA4ADH4CLEC4MCYP4A11PEA15SORT1THY1
Genes (17): CYP39A1, CYP4A11, RASGEF1B, SORT1, ADH6, GLS2, ADRA1A, PEA15, CCNA2, THY1, DHODH, CLEC4M, STMN1, ADH4, ECHDC2, SERPINA4, CDH13
